Paper: PMC11032411
Gene lists read by software from the paper's tables and supplementary files (Rummagene). Names were converted to human gene symbols, whatever the organism studied; row order is not kept.

Column: 41467_2024_47684_MOESM4_ESM.xlsx-Figure_8c-Unnamed_0; 41467_2024_47684_MOESM4_ESM.xlsx-Figure_S12e-Relative_protein_expression
Genes (5): AGK, AZGP1, GAPDH, JAK2, STAT3
